Paper: PMC6948383
Gene lists read by software from the paper's tables and supplementary files (Rummagene). Names were converted to human gene symbols, whatever the organism studied; row order is not kept.

Column: mmc13.docx-0-RNA_binding_protein
Genes (19): DAZAP1, FXR1, G3BP2, HNRNPA1, HNRNPA1L2, HNRNPA2B1, HNRNPH2, LIN28A, NONO, PABPN1, PPRC1, RBM5, RBM6, SAMD4A, SNRPA, SRSF1, SRSF2, SRSF9, TARDBP
